Paper: PMC7499096
Source: Rummagene, which extracts columns of genes from supplementary tables. Genes are given as human symbols even where the study used another organism, and not in the table's order.

Column: main.nxml--T2D_Genes
Caption: are connected with obesity and PCOS in the global population which was shown in **Table 3**  List of obesity genes associated with PCOS (Ewens et al., 2011)FTOGNPDA2INSIG2KCTD15MC4RMTCH2NEGR1SH2B1TMEM18
Genes (7): TCF7L2, SLC30A8, CDKAL1, HHEX, PPARG, IGFBP2, IRS1

Column: main.nxml--Obesity_Genes
Genes (9): NEGR1, INSIG2, SH2B1, FTO, MTCH2, MC4R, TMEM18, KCTD15, GNPDA2
